Paper: PMC6458292
Gene lists read by software from the paper's tables and supplementary files (Rummagene). Names were converted to human gene symbols, whatever the organism studied; row order is not kept.

Column: Table_2.xlsx-Table_S2-Table_S2_Gene_analysis_for_Flu
Caption: SSI-signaling genes. A list of common SSI-signaling genes for influenza infection was provided in **Table S2**  Click here for additional data file
Genes (332): GNL3L TMEM87A SESN1 CDS1 CLDN11 RPGRIP1 HOXC6 CIRBP RNF126 FASLG ZNF580 SLC30A9 RMND1 NT5E PIK3C2G CCHCR1 PLG PADI4 TRHDE RBMS2 MEF2C PCSK6 LAX1 CBLC HEY1 PIAS3 GLB1 ASCC3 ZC3HAV1 FCGRT PITX3 TBC1D8 MEPE KIFC3 S100A8 ZNF816 ALDH3A2 MECOM COX6C DBI S100A12 ECI1 AQP1 PRKAG1 KLRF1 CNR2 CLIP1 PYGB SEC23B OLR1 PTEN SAR1B TOB1 PIK3R1 TRIM28 SLAMF7 CLASP2 PGM5 PSD3 DUSP7 MTO1 PRDM9 PSMB10 SMG5 MKRN1 RIC8B CTRL CNOT2 KDM3B MRPL48 TYMP CETP RGL2 MTAP OS9 LRPAP1 COX6B1 DKK3 FBXO22 LAMB1 APOC2 APOA1 UQCC1 TMED9 HDAC2 SENP5 CREM GABRA4 H2AC8 ZNF467 PEX14 OAS1 RASGRP2 SOX30 INSL5 ENOPH1 ZFR2 TSPAN12 GPSM2 SPTLC1 RAG1 EFEMP2 MAGED2 ITGB5 GAS2 MGRN1 PTPRN FGL2 GABRR2 PRM1 CIC MYO1D DENND1A CA5B ANXA13 GPKOW LHX6 PIDD1 TASP1 SLC6A16 PFKL H1-4 KCNK1 WWOX HLA-DMB PPP2R2B SLC35C1 TUBB4A KLK15 AGPAT4 CMKLR1 HBG2 GPC3 PRKG2 LGALS1 PDXDC1 SLC38A2 ARHGAP4 PPEF1 AMELY PAF1 LILRB5 CARHSP1 STAG1 CASS4 EPB41L3 ACTR3B ZNF480 DNASE2 MTUS1 PARL HADHB RNASEH2A ENG PAPOLA DNA2 AKAP8L ENPP2 AADAC CDC37 GFRA3 NUP50 POLG DNAAF1 PKP2 SH3GLB2 MRPS12 LMAN2 IL17RB ACAT2 TSPYL4 AGTPBP1 NIPSNAP2 FOXO3 FARS2 MKS1 LPAR1 CALY HPSE NCF4 RYBP ZNF277 APEX2 CHM KRT33A DAZL SNRK STS RUSC1 OTUD7B NDUFA10 SMG9 KDM4C FBLN2 UCKL1 TAF7L ADGRG6 LRP4 PPP2R2A ALDH3B1 MAGEA8 EYA2 HMG20B PFDN5 HPCA TYW1 TRIM68 IDH3B KHK MTMR11 TLR8 ABCD1 SRBD1 CFDP1 PRELP PELI2 MIA2 TRPM4 RPS5 PCDHGA11 ADCY3 CEP164 ELP5 IRF2BP1 GJB5 STRN3 GLUL ALOX5AP AMACR RNASEL RRBP1 CLDN7 GALNT1 PPP1R7 PCK1 ARVCF PLS3 AMPD2 ELP3 OR10J1 OTULINL RGS17 TPX2 MLF1 KCNA2 PCDHB13 MCUB LPCAT3 YARS2 MAGEA1 KIR3DL3 CARD10 PEG10 FXN TRMT13 COL16A1 ZNF358 DDX39A PHACTR1 LOXL1 LIG1 GCLM PIK3CA STRN4 PI4K2A R3HCC1L CPAP PPP3R1 MPI POLR2H MEST CNTRL PRSS23 PPP5C RNF13 MMP16 ADH6 GPT S100A7 MARK2 FBL STOML2 ZNF471 THNSL2 KCNQ3 TASOR USP19 PMPCA SMPDL3B TP53TG5 PCDHGA9 C2orf42 AMDHD2 EVL APPBP2 RUFY3 DUSP10 HAUS7 KRTAP5-9 HTR1A AR SLC25A10 AAMP ZNF280D NUCB1 EML3 SERPIND1 CYP26A1 DMC1 ABI1 RAB1A FRAT2 RNASE1 SYNE2 JAK3 DLST COL15A1 NUBP2 RAB5C PTGS1 DDX24 MAOA KCNJ2 PAFAH1B1 PLA2G3 MAG KATNA1 GDAP2 MAZ OR7A5 KIF5A PCDH9

Column: Table_1.xlsx-Table_S1-Table_S1_Gene_analysis_for_STAD
Caption: identified SSI-signaling genes. A list of common SSI-signaling genes for STAD was provided in **Table S1**  Click here for additional data file
Genes (414): CD1A PDPN DKK3 ATP5F1C VWCE EFCAB11 ARSG SLAMF9 LYRM1 NUFIP1 RFX7 SLC71A1 DIABLO HOXB7 ACP6 ACAN HOMEZ MXRA8 NACA F11R BCAS3 RHOG MROH7 SV2A GPR135 H2AC21 KIF19 LGALS9C IRF9 SBK1 NES ZNF469 LRRC8B ATAD3B JPT1 DPYSL4 MARK3 GALK2 SLC12A3 ITGB7 KLF17 TMEM98 CARS2 NABP2 TSPAN14 STAB2 ZNF672 UBXN11 MESP1 PAOX ZSWIM5 VAT1 RPP30 SETDB1 PRB3 PDF CDRT4 IGF1 MGRN1 NTM FECH DDX21 UBE2O CCNK RBP7 TNFRSF19 TRAPPC2L MRPL37 NOPCHAP1 SPINT1 ALG14 COL16A1 RASSF5 KCNMB4 GREB1L DRC7 LSM10 RNF186 GGNBP2 RERG CD6 RXRG MECR HERPUD1 COL11A1 ADAMTS18 PAFAH1B1 LIN9 ADIPOR1 ZNF511 CENATAC NUDT4 CCNT1 F5 COQ6 FTH1 ERAL1 RHBDF1 ATP5F1B NRAS CAP1 PTBP2 DDX5 KCNC1 IQCC SMPDL3B AGMAT XPNPEP1 AQR PHF21A PPP1R1A OVCA2 GALE ANK3 ATAD3C TEX12 CDK3 DNASE1 VPS29 DHRS4L2 NUDT15 ZNF326 FSAF1 LRRC32 SAMD11 GNB1 ARL1 RAP1GAP PACS2 MFSD11 INO80E TBC1D10B VTI1B MRPL17 RHOT2 PSMD13 NEK3 EDARADD SDR39U1 URB2 ERI2 ETV3 CES2 SCYL1 FRA10AC1 ZFP69B MCTP2 TMC8 MAD2L2 CCDC30 HPS5 LPAR5 ZBED5 TAS2R20 CHKA TTC9C RASSF4 SNRPE FBXL16 AMBRA1 RPUSD4 SMARCE1 GRIN2A ARNT KRT80 APAF1 BUB3 SHBG SVBP MFGE8 HCRT SV2B PSTK ART5 DAP3 MAP3K12 ATAD3A PIGH UBQLNL ACTC1 SPTSSA MTFMT STAT3 S100PBP KCNJ11 ADCY9 KCNA3 KIF2C PADI4 KSR2 G6PC3 AKR1C4 KLHDC2 WDTC1 IVNS1ABP CIAO3 NADSYN1 CYP2J2 STX5 UBE2G1 TECTA PLAAT3 ELL3 CD27 ZNF687 ATP6V0A2 C2CD5 CHD2 HAGH CDC42SE1 EIF3F QRICH2 CAPN15 GSTP1 PSME1 CD52 ALYREF CLDN19 ANAPC11 VPS26B AXIN1 HEXD ASGR2 DEDD CCDC169-SOHLH2 DCDC2B MEGF11 TBCEL HRH4 FBXO44 SYNGR3 COXFA4L2 SLC38A2 RPS13 PFKP SIAH3 EGLN1 C14orf119 FUT4 DNAJB12 NARS2 B3GAT3 ATOH7 PLBD1 CXCR5 KRT13 NFAT5 DPT CLPB PRKCZ XYLT1 NFIA DDX20 AKR1E2 MRPL20 IFITM10 MPEG1 PTP4A2 SLFN14 ABCD4 TRPC4 ELMO3 PGAM1 PPP1R36 AS3MT FASN ARFIP2 EXOSC8 HNRNPC ANGPTL7 ZEB1 SPATA7 TXNIP MRPL46 MUC2 HAL ZC3H7A CHRDL2 LRRIQ3 DAD1 ESRRB ARAP1 CD300A PRSS33 ZFP36L1 DYRK3 ZNF280D RFX5 NSMCE3 ZMYM1 SYNE3 CDK18 NOG SERPINA3 PRH2 DYNLL2 AMN ADIPOR2 MEX3A SNRNP40 ZBTB41 CUBN CAVIN1 P2RX7 ABAT THAP10 SSR2 LRFN5 PLA2G4D BRD7 CASP1 MYO1C SEPTIN4 HEPACAM MED9 PPP4R3A SMIM5 KCNE3 SPNS2 NECAP1 TIPRL TRAF3 ACACB ABHD17C GDF3 KLHL20 RGS10 TCL1A TTC39A UBR4 EMP1 ZC3H18 RASA3 TBX10 PEA15 COL8A2 AP4B1 PSMB3 CPNE8 NAA25 SYT17 TAF3 PIK3AP1 ADCY6 SALL1 FHL3 NDC1 CCDC59 ZBTB25 ZNF764 PACS1 MACF1 RCN2 PDE4B ATP1A1 POLR2G HENMT1 STK24 DHRS2 PSMB6 DLGAP3 PAN3 JPH4 TSC2 FHAD1 SEPHS2 FRY MINK1 FCRL4 PER3 ERO1B PCBD1 EVPLL IFFO1 CD244 WDR11 NCAPD3 ERBB2 KCTD10 DUSP10 ZNF232 PIP4K2B ORC6 PTGER3 SYT16 INTS11 RGMA BLNK MMP1 ERGIC2 SMYD2 SLC7A1 FRAT2 ARID2 ATXN7L3B UTP18 MS4A7 RASAL1 CSNK2A2 WFIKKN1 DDX6 PDC KL FAM110D KLHDC9 TNFSF4 TADA2A ALKBH1 KIAA2013 SLC12A6 MUC6 PTGR2 ACOX1 BICD1
